Source: Rummagene, which extracts columns of genes from supplementary tables. Genes are given as human symbols even where the study used another organism, and not in the table's order.

Genes (26): AIRE, BACH2, BCL11B, CARD11, CARD14, CTLA4, IRF2BP2, ITCH, JAK1, KMT2D, LRBA, MYO5B, NFKB1, NLRC4, POLA1, POMP, RAG1, SH2D1A, SKIC2, SKIC3, STAT1, STAT3, TNFAIP3, TNFRSF13B, TOM1, XIAP
Column: v1.xml-Table_II-Gene

Genes (25): AIRE, BACH2, BCL11B, CARD11, CARD14, CTLA4, IRF2BP2, ITCH, JAK1, KMT2D, LRBA, MYO5B, NFKB1, NLRC4, POLA1, POMP, RAG1, SH2D1A, SKIC2, SKIC3, STAT1, STAT3, TNFAIP3, TOM1, XIAP
Column: v1.xml-Table_III-Gene

Paper: PMC8526646
